Paper: PMC4595830
Source: Rummagene, which extracts columns of genes from supplementary tables. Genes are given as human symbols even where the study used another organism, and not in the table's order.

Column: srep14827-s4.xls-Supplementary_Table_3-MGI_Symbol
Caption: Supplementary Table S3
Genes (1873): AACS AADAC AADAT AARS1 AARSD1 AASS ABAT ABCB7 ABCB8 ABCC4 ABCC9 ABCD1 ABCD3 ABCF1 ABCG2 ABHD14B ABI1 ACAA2 ACACA ACACB ACAD10 ACAD11 ACAD8 ACAD9 ACADL ACADM ACADS ACADSB ACADVL ACAT1 ACE ACLY ACO1 ACO2 ACOT13 ACOT4 ACOT8 ACOT9 ACOX1 ACOX2 ACOX3 ACP1 ACSL1 ACSM1 ACSM3 ACSS1 ACSS2 ACTA1 ACTA2 ACTB ACTBL2 ACTC1 ACTG1 ACTN1 ACTN2 ACTN4 ACTR10 ACTR1A ACTR1B ACTR2 ACTR3 ACTR3B ACY1 ACY3 ACYP1 ADAM21 ADARB2 ADD1 ADD3 ADH1A ADH5 ADHFE1 ADSL AFG2A AFG3L2 AGK AGPS AHCY AHCYL1 AHCYL2 AHSA1 AHSG AIF1 AIF1L AIFM1 AIFM2 AIMP1 AK2 AK3 AK4 AK7 AKR1A1 ALB ALDH16A1 ALDH1B1 ALDH1L1 ALDH1L2 ALDH2 ALDH3A2 ALDH4A1 ALDH5A1 ALDH6A1 ALDH7A1 ALDH8A1 ALDH9A1 ALDOA ALDOB ALYREF AMACR AMDHD2 AMN AMPD3 AMT ANK3 ANKHD1 ANKRD35 ANKRD55 ANPEP ANTKMT ANXA1 ANXA11 ANXA13 ANXA2 ANXA3 ANXA4 ANXA5 ANXA7 AP1B1 AP1G1 AP1S1 AP2A1 AP2A2 AP2B1 AP2M1 AP2S1 AP3B1 AP3B2 AP3D1 AP3M1 AP3S1 APEH APLNR APOO APOOL APPL1 AQP1 ARCN1 ARF1 ARF4 ARF5 ARF6 ARFGAP1 ARFGEF1 ARFGEF2 ARHGAP1 ARHGAP17 ARHGAP27 ARHGDIA ARHGEF1 ARHGEF19 ARHGEF33 ARHGEF6 ARHGEF7 ARL1 ARL2 ARL6 ARL8A ARL8B ARPC1A ARPC1B ARPC2 ARPC3 ARPC4 ARPC5 ARPC5L ARSB ARSI ASAH1 ASL ASPA ASPH ASPN ASPNAT ASPSCR1 ASS1 ATAD3A ATG2A ATL3 ATP12A ATP1A1 ATP1A3 ATP1A4 ATP1B1 ATP2A1 ATP2A2 ATP2B1 ATP2B3 ATP4A ATP5F1A ATP5F1B ATP5F1C ATP5F1D ATP5IF1 ATP5MC1 ATP5ME ATP5MF ATP5MG ATP5MK ATP5PB ATP5PD ATP5PF ATP5PO ATP6AP1 ATP6AP2 ATP6V0A1 ATP6V0A4 ATP6V0C ATP6V0D1 ATP6V0D2 ATP6V1A ATP6V1B1 ATP6V1B2 ATP6V1C1 ATP6V1C2 ATP6V1D ATP6V1E1 ATP6V1F ATP6V1G1 ATP6V1G3 ATP6V1H ATP8B3 ATR AUH AXDND1 B2M B3GALNT1 B3GNT6 BABAM2 BAG6 BANF1 BAZ1B BCAP31 BCKDHA BCKDHB BCKDK BCL11A BCL2L1 BCLAF1 BDH1 BDH2 BICD2 BIRC6 BLOC1S1 BLOC1S4 BLVRA BPHL BPNT1 BRAP BRK1 BSCL2 BSG BSND BTF3 BTF3L4 C12orf57 C1QA C1QB C1QBP C1QC C2CD2L C3 C4B CAB39L CACNA1G CALB1 CALB2 CALM1 CALML3 CALML4 CAMP CAMSAP2 CAND1 CANX CAP1 CAPN1 CAPN10 CAPZA1 CAPZA2 CAPZB CARS2 CASP7 CAT CAVIN1 CBLN4 CBR1 CBR4 CBS CC2D1A CCDC178 CCDC22 CCDC6 CCDC93 CCT2 CCT3 CCT4 CCT5 CCT6A CCT6B CCT7 CCT8 CD36 CD81 CDA CDC37 CDC42 CDH1 CDH16 CDH23 CDH5 CDIPT CDK5RAP2 CDK5RAP3 CDKN2B CEP131 CEP192 CEP97 CETN2 CFAP61 CFL1 CFL2 CHCHD1 CHCHD2 CHCHD3 CHCHD4 CHCHD6 CHDH CHID1 CHMP2A CHMP4B CHMP6 CHP1 CIAO2B CISD1 CISD2 CISD3 CLASP2 CLIC1 CLIC4 CLIC5 CLINT1 CLIP1 CLPP CLPX CLTA CLTB CLTC CLTRN CLUH CMAS CMC2 CMPK1 CMTM6 CNDP2 CNN3 CNOT1 CNTRL COA3 COA4 COA6 COASY COBL COL14A1 COL18A1 COL4A5 COLEC11 COMMD1 COMMD3 COMMD6 COMMD7 COMMD9 COMT COPA COPB1 COPB2 COPE COPG1 COPS4 COPS5 COPS7A COQ4 COQ8A COQ9 CORO1C CORO2A COX4I1 COX5A COX5B COX6B1 COX6C COX7A2 COX7A2L COX7C COXFA4 CPNE2 CPSF1 CPSF2 CPSF6 CPSF7 CPT1A CPT1B CPT2 CRAT CRIP2 CROT CRP CRY1 CRYAB CRYL1 CRYM CRYZ CS CSNK2A1 CSNK2B CSRP1 CSRP2 CTBP2 CTH CTNNA1 CTNNA3 CTNNB1 CTNND1 CTSA CTTN CUBN CUL5 CUL7 CUTA CYB5A CYB5B CYB5R3 CYC1 CYCS CYFIP1 CYP2E1 CYP4B1 CYSTM1 DAB2 DACH2 DAD1 DAO DAP3 DAPK1 DARS1 DARS2 DBI DBN1 DBT DCTN1 DCTN2 DCTN3 DCTN4 DCXR DDAH1 DDB1 DDOST DDT DDX1 DDX11 DDX17 DDX3X DDX5 DDX50 DDX6 DECR1 DECR2 DEK DENND2B DERA DGCR8 DHRS1 DHRS4 DHRS7B DHTKD1 DHX15 DHX9 DKC1 DLAT DLD DLG1 DLG3 DLST DMAC1 DMGDH DMP1 DMTN DMXL1 DMXL2 DNAH9 DNAJA1 DNAJA2 DNAJA3 DNAJB11 DNAJB12 DNAJB2 DNAJC10 DNAJC13 DNAJC15 DNAJC19 DNAJC3 DNLZ DNM1 DNM1L DNPEP DOCK9 DOP1B DOT1L DPEP1 DPM1 DPP4 DPYSL2 DRAP1 DRC8 DRG1 DSP DST DSTN DYNC1H1 DYNC1I2 DYNC1LI1 DYNLL1 DYNLL2 DYNLRB1 DYSF ECH1 ECHDC2 ECHS1 ECI1 ECI2 ECSIT EDF1 EEF1A1 EEF1A2 EEF1B2 EEF1D EEF1E1 EEF1G EEF2 EFTUD2 EHD1 EHD2 EHD3 EHD4 EHHADH EIF1 EIF1AX EIF1B EIF2AK2 EIF2S1 EIF2S2 EIF3A EIF3B EIF3C EIF3E EIF3F EIF3G EIF3H EIF3I EIF3K EIF3L EIF4A1 EIF4A2 EIF4E2 EIF5 EIF5A EIF5B EIF6 ELAVL1 ELN ELOB ELOC ELP1 EMC1 ENDOG ENO1 ENO2 ENPEP ENPP3 ENTPD5 EPB41 EPHX2 EPN1 EPPK1 EPRS1 EPS15 EPS15L1 EPS8L2 ERCC3 ERCC4 ERCC6 ERH ERP29 ESD ESYT1 ETFA ETFB ETFDH ETFRF1 ETHE1 EVA1A EWSR1 EXOC1 EXOC4 EZR FAAH FABP4 FAH FAHD1 FAHD2A FAM120A FAM151A FAM162A FAM220A FARSA FARSB FASN FAT1 FAT3 FAU FBLN2 FBP1 FBXO40 FCGR1A FCGR2B FCHO2 FCSK FECH FGD6 FGF7 FGFBP3 FGFR2 FGGY FHL1 FHL2 FHL3 FIGNL1 FIS1 FKBP2 FLII FLNA FLNB FMNL1 FMNL3 FMO1 FMO2 FMO5 FN1 FNTA FOCAD FOLH1 FSD1L FUS FXYD2 G3BP1 G3BP2 GALK1 GANAB GAPDH GAPDHS GAREM1 GAS2 GATM GBA2 GC GCAT GCDH GCLM GCN1 GDI2 GEMIN8 GFAP GFM2 GFPT1 GGT1 GHITM GIGYF1 GIPC1 GIPC2 GIT1 GIT2 GK2 GLDC GLG1 GLIPR2 GLRX GLRX5 GLUD1 GLUL GLYAT GLYCTK GNA13 GNAI1 GNAI2 GNAO1 GNB1 GNG12 GNGT1 GNPDA1 GOLGA2 GOLGA4 GOT2 GPD1 GPD1L GPD2 GPRASP1 GPX1 GPX3 GPX4 GPX5 GRHPR GRID1 GRM2 GRPEL1 GSN GSR GSS GSTA1 GSTK1 GSTM1 GSTM5 GSTP1 GSTT2 GSTZ1 H1-0 H1-1 H1-10 H1-2 H1-4 H2AJ H2BC1 H2BC11 H2BC3 H4C6 H6PD HACL2 HADH HADHA HADHB HAGH HAO2 HARS2 HAS3 HCN3 HDAC6 HDDC3 HDGF HDHD2 HDLBP HEATR1 HGD HIBADH HINT1 HINT2 HK1 HK2 HKDC1 HMGA1 HMGB1 HMGB2 HMGB3 HMGCL HNRNPA1 HNRNPA2B1 HNRNPA3 HNRNPAB HNRNPC HNRNPD HNRNPH1 HNRNPH2 HNRNPK HNRNPL HNRNPM HNRNPU HOGA1 HP HPRT1 HPX HRAS HSD11B1 HSD17B10 HSD17B11 HSD17B12 HSD17B4 HSD17B8 HSD3B2 HSDL2 HSP90AA1 HSP90AB1 HSP90B1 HSPA1A HSPA1B HSPA1L HSPA2 HSPA4 HSPA4L HSPA5 HSPA8 HSPA9 HSPD1 HSPE1 HSPG2 HSPH1 HTRA2 HUWE1 HYOU1 HYPK IAH1 IARS1 IARS2 IDE IDH1 IDH2 IDH3A IDH3B IDH3G IGBP1 IKBKB IKBKE IL1R1 ILK IMMT IMPA2 INMT INPP5F IPO4 IPO7 IQCF5 IQGAP1 IQGAP2 ISCA2 ISOC1 IST1 ITGA1 ITGA3 ITGA5 ITGA6 ITGAE ITGB1 ITGB5 ITPKC ITPR1 ITSN1 IVD KALRN KCNH7 KCNT2 KCTD12 KCTD6 KDF1 KGD4 KHK KIF14 KIF21A KIF5A KIF5B KIF6 KLC4 KMO KMT2B KPNA7 KPNB1 KRR1 KRT1 KRT10 KRT19 KRT5 KRT8 KRT9 KYAT3 KYNU LACTB LACTB2 LAD1 LAMB1 LAMB2 LAMP2 LAMTOR1 LAMTOR2 LAMTOR3 LANCL1 LAP3 LARP7 LARS1 LBP LBR LDHA LDHB LDHD LDLRAD1 LETM1 LETMD1 LGALS1 LGMN LIMA1 LIMCH1 LIMD1 LIMS1 LIN7A LIN7C LMAN1 LMNA LONP1 LONP2 LPL LRBA LRCH4 LRP2 LRPAP1 LRPPRC LRRC47 LRRC59 LRRC66 LRRC8A LRRFIP1 LRRFIP2 LRSAM1 LRTM2 LSAMP LSM14A LSM2 LSM3 LSP1 LYPLA1 LYPLAL1 LYRM4 LZTS1 MACF1 MAGT1 MAN2A1 MAN2C1 MANF MAP7D1 MAPK1 MAPRE1 MAPT MARK1 MARK2 MARK3 MAT1A MAT2A MAVS MCAM MCCC1 MCCC2 MCEE MCM4 MDH1 MDH2 MDP1 ME1 MECP2 MEP1A MEP1B METTL21C MGP MGST3 MIF MIOS MIOX MLYCD MMAA MME MMGT1 MMUT MOCS1 MPC1 MPC2 MPDU1 MPP1 MPST MPV17 MRPL11 MRPL12 MRPL13 MRPL14 MRPL16 MRPL19 MRPL21 MRPL22 MRPL23 MRPL24 MRPL27 MRPL39 MRPL4 MRPL40 MRPL41 MRPL42 MRPL44 MRPL45 MRPL46 MRPL49 MRPL50 MRPL53 MRPL55 MRPL57 MRPL58 MRPS10 MRPS11 MRPS12 MRPS14 MRPS21 MRPS22 MRPS23 MRPS26 MRPS27 MRPS28 MRPS30 MRPS33 MRPS35 MRPS5 MRPS6 MRPS7 MRPS9 MSN MSRA MT-ATP6 MT-ATP8 MT-CO2 MT-ND1 MT-ND4 MTAP MTARC2 MTCH1 MTCH2 MTFP1 MTHFD1 MTPN MTREX MTX1 MVP MYBPC1 MYCBP MYDGF MYEF2 MYH10 MYH11 MYH14 MYH15 MYH7B MYH8 MYH9 MYL12A MYL12B MYL3 MYL4 MYL6 MYL6B MYL9 MYLK2 MYO15A MYO18A MYO1A MYO1B MYO1C MYO1D MYO1E MYO1F MYO1G MYO5A MYO5B MYO6 MYO7A MYO7B NAA50 NACA NAMPT NAP1L1 NAP1L4 NAPSA NARF NAT8 NAXD NAXE NCCRP1 NCEH1 NCKAP1 NCOA7 NCSTN NDRG1 NDST2 NDUFA1 NDUFA10 NDUFA11 NDUFA12 NDUFA13 NDUFA2 NDUFA3 NDUFA5 NDUFA6 NDUFA7 NDUFA8 NDUFA9 NDUFAB1 NDUFAF1 NDUFAF3 NDUFAF6 NDUFB10 NDUFB11 NDUFB3 NDUFB4 NDUFB5 NDUFB6 NDUFB7 NDUFB8 NDUFB9 NDUFC2 NDUFS1 NDUFS2 NDUFS3 NDUFS4 NDUFS6 NDUFS7 NDUFS8 NDUFV1 NDUFV2 NDUFV3 NECAP2 NEDD4 NEFH NEK9 NFS1 NFYA NHERF1 NHERF2 NHP2 NID1 NINJ1 NIPSNAP1 NIPSNAP2 NIT1 NKAPL NLRC5 NLRP12 NME1 NME2 NME3 NMNAT3 NNT NOLC1 NOMO1 NONO NPEPPS NPHP3 NPLOC4 NPM1 NPW NR0B1 NR1I4 NRG2 NSF NSFL1C NSUN2 NT5C2 NUBPL NUCKS1 NUCLEOLIN NUDT10 NUDT19 NUDT21 NUP153 NUP210L NXPE4 OAT OCIAD1 OGDH OGDHL OGT OPA1 OPA3 OPLAH ORM1 OSBP2 OSBPL3 OSBPL8 OSM OXCT1 OXNAD1 OXR1 P2RY6 P4HB PA2G4 PABPC1 PACSIN2 PAFAH2 PAH PAICS PALLD PALM3 PAM16 PAPSS2 PAQR6 PARD3 PARD6B PARK7 PARVA PCBD1 PCBD2 PCBP1 PCBP2 PCCA PCCB PCGF6 PCK1 PCMT1 PCP2 PDAP1 PDCD10 PDCD2L PDCD6 PDHA1 PDHB PDHX PDIA3 PDIA6 PDK2 PDK3 PDXK PDZD11 PDZK1 PDZK1IP1 PDZRN3 PEBP1 PECR PEPD PET117 PEX11B PF4 PFDN1 PFDN2 PFDN4 PFDN6 PFKFB1 PFKL PFKM PFKP PFN1 PFN2 PGAM1 PGD PGK1 PGLS PGRMC1 PHB1 PHB2 PHF5A PHGDH PHLPP2 PICALM PIGQ PIGR PIGS PIN1 PIP4K2C PIPOX PITRM1 PKHD1L1 PKLR PKM PLEKHA7 PLEKHG3 PLGRKT PLK5 PLPBP PLS1 PLS3 PLSCR2 PLXNB2 PM20D1 PNPLA8 PNPT1 POLD1 POR PPA2 PPFIBP1 PPIA PPIB PPIF PPOX PPP1CA PPP1CB PPP1CC PPP1R12A PPP1R14A PPP1R21 PPP2CA PPP2CB PPP2R1A PPP2R5E PPP4C PPP4R1 PRDM16 PRDX1 PRDX2 PRDX3 PRDX4 PRDX5 PRDX6 PRELP PRKAG1 PRKAR2A PRKCSH PRODH PROM1 PRPF31 PRPF8 PRPSAP2 PRR15L PRSS57 PRXL2A PSAP PSD PSEN1 PSMA1 PSMA3 PSMA4 PSMA5 PSMA6 PSMA8 PSMB1 PSMB2 PSMB3 PSMB4 PSMB5 PSMB6 PSMC1 PSMC2 PSMC3 PSMC5 PSMC6 PSMD1 PSMD11 PSMD12 PSMD13 PSMD14 PSMD2 PSMD3 PSMD4 PSMD5 PSMD6 PSMD7 PTBP1 PTCD3 PTER PTGES2 PTGR2 PTK2B PTK7 PTMS PTPMT1 PTPRF PTRH2 PUF60 PURA PURB PVALB PXDN PXMP2 PXN PYCR1 PYCR2 PYCR3 PYGB PYROXD2 QSER1 RAB10 RAB11A RAB11B RAB11FIP5 RAB14 RAB18 RAB1B RAB21 RAB2A RAB33B RAB35 RAB3B RAB3GAP2 RAB5A RAB5B RAB5C RAB8A RABIF RABL6 RAC1 RACK1 RAD52 RAD54B RALA RANBP3 RAP1A RARS1 RARS2 RASIP1 RBBP4 RBM27 RBM39 RBM47 RBMX RBMY1A1 RBPJ RCAN1 RCN2 RDH13 RDH14 RDH16 RDX REEP5 REEP6 REPS1 REPS2 RER1 RET RFX8 RGL3 RGS3 RHEB RHOA RHOC RHOG RIDA RIMS1 RIOK2 RMDN3 RNH1 RNPEPL1 ROGDI RPA3 RPL10 RPL10A RPL11 RPL12 RPL13 RPL13A RPL17 RPL22 RPL22L1 RPL23 RPL23A RPL24 RPL26 RPL27 RPL27A RPL28 RPL30 RPL31 RPL34 RPL35 RPL38 RPL5 RPL7 RPL7A RPL8 RPL9 RPLP0 RPLP1 RPLP2 RPN1 RPN2 RPS10 RPS11 RPS12 RPS13 RPS14 RPS15 RPS15A RPS16 RPS17 RPS18 RPS19 RPS2 RPS20 RPS21 RPS23 RPS24 RPS25 RPS26 RPS27 RPS27L RPS28 RPS29 RPS3 RPS4X RPS5 RPS6 RPS6KA1 RPS6KA3 RPS7 RPS8 RPSA RRAGC RRAS2 RRBP1 RSU1 RTCB RTF1 RTN3 RUVBL1 RUVBL2 S100A11 S100A13 S100A14 S100A4 S100A9 S100G SACM1L SAR1A SAR1B SARDH SARNP SCAMP2 SCIN SCP2 SDC4 SDF2 SDF2L1 SDHA SDHB SDR39U1 SEC11A SEC16A SEC23A SEC23B SEC24A SEC24B SEC24C SEC31A SEC61B SEC62 SELENBP1 SELENOF SELENOT SEPSECS SEPTIN11 SERBP1 SERPINE2 SET SETDB1 SETX SF3B1 SF3B2 SF3B3 SF3B6 SFPQ SFT2D2 SFXN1 SFXN2 SFXN3 SH3BGRL SH3BGRL3 SHMT1 SHMT2 SKIC8 SKP1 SLC10A2 SLC12A1 SLC12A2 SLC12A7 SLC13A3 SLC15A3 SLC16A1 SLC17A3 SLC22A1 SLC22A12 SLC22A2 SLC22A6 SLC25A1 SLC25A10 SLC25A11 SLC25A12 SLC25A13 SLC25A15 SLC25A17 SLC25A3 SLC25A35 SLC25A4 SLC25A5 SLC25A51 SLC26A1 SLC27A2 SLC27A5 SLC33A1 SLC35A2 SLC37A4 SLC3A1 SLC3A2 SLC47A1 SLC4A4 SLC5A12 SLC5A2 SLC5A8 SLC67A1 SLC67A2 SLC6A19 SLC7A13 SLIRP SLIT2 SMARCA2 SMARCA5 SMARCB1 SMARCC2 SMCO1 SMOC2 SMURF1 SNAP23 SNAP91 SNRK SNRNP200 SNRPA SNRPA1 SNRPB SNRPB2 SNRPC SNRPD1 SNRPD2 SNRPD3 SNRPE SNRPF SNRPG SNTB2 SNU13 SNX1 SNX2 SNX27 SNX29 SNX3 SNX5 SNX9 SOD1 SOD2 SORBS1 SORD SPR SPTA1 SPTAN1 SPTBN1 SPTBN2 SPTBN5 SPTY2D1 SQOR SRI SRRM1 SRRT SRSF1 SRSF2 SRSF3 SRSF4 SRSF5 SRSF7 SSB SSBP1 SSR1 SSR3 SSR4 STING1 STK3 STK38L STOML2 STRAP STRC STX5 STX8 SUB1 SUCLA2 SUCLG1 SUCLG2 SUGCT SULT1C2 SURF4 SUSD5 SYCP2 SYNCRIP SYNE2 TACO1 TADA2B TAGLN2 TARS1 TBC1D24 TBC1D9B TC2N TCEA3 TCF4 TCN2 TCP1 TES TEX9 TFAM TFAP2B TFG TGFB1I1 TGM1 TGM2 THNSL2 THRAP3 TIMM13 TIMM17B TIMM23 TIMM44 TIMM50 TIMM8B TIMM9 TIMP3 TINAG TJP1 TJP2 TKFC TKT TLN1 TLN2 TMA7 TMED10 TMED4 TMEM109 TMEM114 TMEM132D TMEM14C TMEM205 TMEM256 TMEM33 TMIGD1 TMOD1 TMOD3 TMPO TMPRSS15 TNFAIP8 TNNC2 TNS2 TNS3 TOMM20 TOMM22 TOP3A TOP3B TPI1 TPM1 TPM2 TPM3 TPM4 TPP1 TRABD TRAP1 TRAPPC1 TRAPPC11 TRAPPC2L TRAPPC3 TRAPPC4 TRAPPC5 TRAPPC6B TRAPPC8 TRIM21 TRIM23 TRIM28 TRIM59 TRMT112 TSKS TSLIG3A TSLIG3B TST TTI1 TTL TTN TUB TUBA1A TUBA1B TUBA4A TUBB TUBB1 TUBB2A TUBB2B TUBB3 TUBB4A TUBB4B TUFM TUT4 TXN TXNDC17 TXNRD1 TYMS UAP1L1 UBA1 UBA52 UBE2L3 UBE2N UBE4A UBR1 UGDH UGGT1 UGP2 UGT1A1 UGT1A9 UGT3A1 UGT3A2 UNC45A UNCX UPB1 UPF1 UQCC1 UQCC2 UQCC5 UQCR10 UQCRB UQCRC1 UQCRC2 UQCRFS1 UQCRH UQCRQ USO1 USP5 USP53 USP9Y UTP20 UTRN VAMP3 VAMP8 VARS1 VARS2 VASP VAT1 VCL VCP VDAC1 VDAC2 VDAC3 VIL1 VILL VIM VIPAS39 VPS13B VPS25 VPS26A VPS26B VPS29 VPS35 VPS37C VPS52 VPS53 VWA8 WASF2 WDR11 WDR5 WDR7 WDR72 XPNPEP1 XPNPEP3 XPO1 XYLB YARS2 YBX1 YBX3 YIF1B YME1L1 YOD1 YPEL5 YWHAB YWHAE YWHAG YWHAH YWHAQ YWHAZ ZBTB40 ZBTB45 ZC3H13 ZFYVE9 ZNFX1 ZRANB2 ZYX

Column: srep14827-s5.xls-Supplementary_Table_4-MGI_Symbol
Caption: Supplementary Table S4
Genes (1107): AACS AADAT AARS1 AASS ABAT ABCB8 ABCG2 ABHD14B ABI1 ACAA2 ACACA ACAD10 ACAD8 ACAD9 ACADL ACADM ACADS ACADSB ACADVL ACAT1 ACE ACLY ACO1 ACO2 ACOT13 ACOT4 ACOT8 ACOT9 ACOX1 ACOX2 ACOX3 ACP1 ACSL1 ACSM3 ACSS1 ACSS2 ACTA1 ACTA2 ACTB ACTBL2 ACTC1 ACTG1 ACTN1 ACTN4 ACTR1A ACTR1B ACTR2 ACTR3 ACY3 ADD1 ADH1A ADH5 ADHFE1 ADSL AFG2A AFG3L2 AGPS AHCYL1 AHCYL2 AIF1 AIF1L AIFM1 AK4 AKR1A1 ALDH16A1 ALDH1L1 ALDH1L2 ALDH2 ALDH3A2 ALDH4A1 ALDH5A1 ALDH6A1 ALDH7A1 ALDH8A1 ALDH9A1 ALDOA ALDOB ALYREF AMACR AMN AMPD3 ANK3 ANPEP ANXA1 ANXA11 ANXA13 ANXA2 ANXA3 ANXA5 ANXA7 AP1B1 AP1G1 AP1S1 AP2A1 AP2A2 AP2B1 AP2M1 AP2S1 AP3B1 AP3S1 APEH APOO APOOL AQP1 ARF1 ARF4 ARF5 ARF6 ARFGEF2 ARHGAP1 ARHGAP17 ARHGEF19 ARHGEF33 ARHGEF6 ARHGEF7 ARL1 ARL2 ARL6 ARL8A ARPC1A ARPC1B ARPC2 ARPC3 ARPC4 ARPC5 ARPC5L ARSB ASAH1 ASL ASPNAT ASS1 ATP1A1 ATP1A3 ATP1B1 ATP2A1 ATP2A2 ATP2B1 ATP4A ATP5F1A ATP5F1B ATP5F1C ATP5F1D ATP5IF1 ATP5MC1 ATP5ME ATP5MF ATP5MG ATP5MK ATP5PB ATP5PD ATP5PF ATP5PO ATP6AP2 ATP6V0A4 ATP6V0C ATP6V0D1 ATP6V0D2 ATP6V1A ATP6V1B1 ATP6V1B2 ATP6V1C1 ATP6V1C2 ATP6V1D ATP6V1E1 ATP6V1F ATP6V1G1 ATP6V1G3 ATP6V1H AUH B2M BANF1 BCKDHA BCKDHB BDH1 BDH2 BICD2 BIRC6 BLOC1S1 BPHL BPNT1 BRK1 BSCL2 BSG BSND BTF3L4 C1QB C1QBP C2CD2L CALB2 CALM1 CALML3 CALML4 CAMP CAND1 CANX CAP1 CAPN1 CAPZA1 CAPZA2 CASP7 CAT CBR1 CBR4 CCDC93 CCT2 CCT3 CCT4 CCT5 CCT6A CCT6B CCT7 CCT8 CD36 CDA CDC37 CDC42 CDH1 CDH16 CDH23 CDIPT CETN2 CFL1 CFL2 CHCHD1 CHCHD2 CHCHD3 CHCHD4 CHCHD6 CHID1 CHMP2A CHMP4B CHP1 CIAO2B CISD1 CLIC1 CLIC4 CLIC5 CLINT1 CLPP CLTA CLTB CLTC CLTRN CLUH CNDP2 CNN3 COA3 COA6 COASY COBL COMMD1 COMMD3 COMMD7 COMMD9 COPA COPB1 COPB2 COPE COPG1 COPS4 COQ9 CORO1C COX4I1 COX5A COX5B COX6B1 COX6C COX7A2 COX7C COXFA4 CPT1A CPT1B CPT2 CRAT CRIP2 CROT CRYAB CRYL1 CRYZ CS CSNK2A1 CSRP1 CSRP2 CTH CTNNA1 CTNNB1 CTSA CUBN CUL5 CUTA CYB5A CYB5B CYB5R3 CYC1 CYP2E1 CYP4B1 CYSTM1 DAB2 DAD1 DAO DARS1 DBN1 DBT DCTN1 DCTN2 DCTN3 DCTN4 DCXR DDB1 DDOST DDT DDX1 DDX6 DECR1 DECR2 DERA DGCR8 DHRS1 DHRS4 DHTKD1 DHX15 DLAT DLD DLST DMGDH DMTN DMXL1 DMXL2 DNAJA1 DNAJA2 DNAJA3 DNAJB11 DNAJC10 DNAJC13 DNAJC19 DNM1L DOCK9 DPP4 DPYSL2 DSP DSTN DYNC1I2 DYNLL1 DYNLL2 DYNLRB1 ECH1 ECHDC2 ECHS1 ECI1 ECI2 ECSIT EEF1A1 EEF1A2 EEF1B2 EEF1D EEF1E1 EEF1G EEF2 EHD1 EHD2 EHD3 EHD4 EHHADH EIF1 EIF2S1 EIF3A EIF3B EIF3C EIF3E EIF3I EIF3K EIF3L EIF4A1 EIF5A EIF6 ELAVL1 ELOB ELOC EMC1 ENO1 ENO2 ENPEP ENPP3 ENTPD5 EPHX2 EPN1 EPS15 EPS15L1 ERH ESD ETFA ETFB ETHE1 EWSR1 EZR FAAH FAH FAHD1 FAHD2A FAM120A FAM151A FAM162A FARSA FASN FAU FBLN2 FBP1 FCGR2B FCHO2 FCSK FECH FGGY FHL2 FHL3 FIS1 FLII FLNA FLNB FMNL1 FMO1 FMO2 FOLH1 FXYD2 G3BP1 G3BP2 GALK1 GANAB GAPDHS GAS2 GATM GCAT GCDH GCLM GCN1 GDI2 GFAP GFPT1 GGT1 GIPC2 GIT1 GK2 GLDC GLRX GLRX5 GLUD1 GLUL GLYCTK GNA13 GNAO1 GNB1 GNG12 GOT2 GPD1 GPD2 GPX1 GPX4 GPX5 GRHPR GSN GSS GSTK1 GSTM1 GSTM5 GSTP1 GSTT2 GSTZ1 H2AJ H2BC1 H2BC11 HADH HADHA HADHB HAGH HAO2 HDAC6 HDDC3 HDLBP HGD HIBADH HINT1 HINT2 HK1 HK2 HMGA1 HMGCL HNRNPA2B1 HNRNPA3 HNRNPAB HNRNPD HNRNPH1 HNRNPH2 HNRNPK HNRNPM HNRNPU HOGA1 HSD17B10 HSD17B11 HSD17B4 HSD17B8 HSP90AA1 HSP90AB1 HSP90B1 HSPA1B HSPA1L HSPA4 HSPA5 HSPA8 HSPA9 HSPD1 HSPE1 HSPH1 HTRA2 HYOU1 HYPK IARS2 IDH1 IDH2 IDH3A IDH3B IDH3G IMMT IQGAP1 ISCA2 ISOC1 IST1 ITGA1 ITGAE ITGB1 IVD KGD4 KIF5B KLC4 KMO KPNB1 KYAT3 LACTB LACTB2 LAD1 LAMTOR1 LAMTOR2 LAMTOR3 LANCL1 LAP3 LARS1 LBP LDHA LDHB LDHD LETM1 LGMN LIMA1 LIMCH1 LONP1 LRBA LRP2 LRPAP1 LRPPRC LRRFIP1 LSM2 LSM3 LSP1 LYPLA1 LYPLAL1 LYRM4 MAN2C1 MAPK1 MAPT MARK1 MARK2 MARK3 MAT2A MCCC1 MCCC2 MCEE MDH1 MDH2 MDP1 ME1 MEP1B MIF MLYCD MMUT MPC1 MPC2 MPST MRPL12 MRPL13 MRPL14 MRPL22 MRPL23 MRPL39 MRPL4 MRPL40 MRPL41 MRPL42 MRPL49 MRPL50 MRPL53 MRPL55 MRPL57 MRPL58 MRPS10 MRPS21 MRPS22 MRPS23 MRPS26 MRPS27 MRPS28 MRPS33 MRPS35 MSN MSRA MT-ATP6 MT-CO2 MT-ND1 MTAP MTARC2 MTCH1 MTCH2 MTFP1 MTHFD1 MTPN MTX1 MYCBP MYDGF MYH10 MYH11 MYH14 MYH8 MYH9 MYL12A MYL12B MYL3 MYL4 MYL6 MYL6B MYL9 MYO18A MYO1B MYO1C MYO1D MYO1F MYO5B MYO6 MYO7B NAA50 NACA NAMPT NAP1L1 NAP1L4 NAT8 NAXD NCCRP1 NCEH1 NCKAP1 NCOA7 NDRG1 NDUFA10 NDUFA11 NDUFA12 NDUFA13 NDUFA2 NDUFA3 NDUFA5 NDUFA6 NDUFA7 NDUFA8 NDUFA9 NDUFAB1 NDUFAF3 NDUFB10 NDUFB11 NDUFB3 NDUFB4 NDUFB5 NDUFB6 NDUFB7 NDUFB8 NDUFC2 NDUFS1 NDUFS2 NDUFS3 NDUFS4 NDUFS6 NDUFS7 NDUFS8 NDUFV1 NDUFV2 NDUFV3 NFS1 NFYA NHERF1 NHERF2 NIPSNAP1 NIPSNAP2 NKAPL NME1 NME2 NME3 NNT NOMO1 NPHP3 NPLOC4 NPM1 NSF NT5C2 NUCLEOLIN NUDT19 NUDT21 OAT OGDH OGDHL OPA1 OPA3 OPLAH OXCT1 OXR1 P2RY6 P4HB PA2G4 PABPC1 PACSIN2 PAH PAICS PAM16 PAPSS2 PARK7 PCBD1 PCBP1 PCCA PCCB PDCD6 PDHA1 PDHB PDHX PDIA3 PDIA6 PDK2 PDK3 PDXK PDZD11 PDZK1 PDZK1IP1 PECR PEPD PFDN1 PFDN2 PFDN4 PFDN6 PFKL PFKM PFKP PFN1 PFN2 PGAM1 PHB1 PHB2 PHLPP2 PICALM PIGQ PIGR PIN1 PIPOX PITRM1 PKLR PKM PLEKHG3 PLS3 PLSCR2 PM20D1 PNPT1 POLD1 POR PPA2 PPIA PPIB PPIF PPP1CC PPP1R21 PPP2CB PPP4C PPP4R1 PRDX1 PRDX2 PRDX3 PRDX4 PRDX5 PRKAR2A PRKCSH PRODH PRPF8 PRPSAP2 PRR15L PRXL2A PSAP PSEN1 PSMA1 PSMA3 PSMA6 PSMA8 PSMB1 PSMB3 PSMB4 PSMB5 PSMB6 PSMC1 PSMC3 PSMC5 PSMC6 PSMD1 PSMD11 PSMD12 PSMD14 PSMD2 PSMD3 PSMD5 PTBP1 PTCD3 PTER PTGES2 PTGR2 PTPMT1 PUF60 PURA PVALB PXMP2 PXN PYCR2 PYCR3 PYGB PYROXD2 RAB10 RAB11B RAB11FIP5 RAB14 RAB18 RAB1B RAB2A RAB35 RAB3B RAB5B RAB5C RAB8A RAC1 RACK1 RAP1A RASIP1 RBBP4 RBM47 RCN2 RDH14 RDH16 RDX REEP5 REEP6 REPS2 RER1 RHEB RHOC RHOG RIDA RNH1 ROGDI RPA3 RPL10A RPL11 RPL22 RPL23 RPL23A RPL27 RPL28 RPL35 RPL9 RPLP0 RPLP1 RPLP2 RPN1 RPN2 RPS10 RPS14 RPS15 RPS17 RPS19 RPS20 RPS21 RPS23 RPS24 RPS27L RPS28 RPS3 RPS4X RPS5 RPS6KA1 RPS6KA3 RPS7 RSU1 RTCB RTN3 RUVBL2 S100A13 SAR1A SAR1B SARDH SARNP SCAMP2 SCIN SCP2 SDF2 SDHA SDHB SDR39U1 SEC11A SEC23A SEC23B SEC24A SEC24B SEC24C SEC31A SEC61B SELENOF SELENOT SEPSECS SERBP1 SET SF3B1 SF3B3 SF3B6 SFPQ SFXN1 SFXN2 SFXN3 SH3BGRL SH3BGRL3 SHMT1 SHMT2 SKP1 SLC10A2 SLC12A1 SLC12A2 SLC13A3 SLC16A1 SLC17A3 SLC22A12 SLC22A2 SLC22A6 SLC25A10 SLC25A11 SLC25A12 SLC25A13 SLC25A15 SLC25A3 SLC25A4 SLC25A5 SLC25A51 SLC26A1 SLC27A2 SLC3A1 SLC3A2 SLC47A1 SLC4A4 SLC5A12 SLC5A2 SLC5A8 SLC67A1 SLC6A19 SLIRP SMARCA5 SNAP91 SNRPD1 SNRPD2 SNRPD3 SNRPE SNRPF SNRPG SNX2 SNX27 SNX5 SNX9 SOD1 SOD2 SORD SPR SPTA1 SPTAN1 SPTBN1 SPTBN2 SQOR SRI SSBP1 SSR1 SSR3 SSR4 STK38L STOML2 STRC STX8 SUB1 SUCLA2 SUCLG1 SUCLG2 SUGCT SULT1C2 SURF4 SYNCRIP TAGLN2 TBC1D9B TCN2 TCP1 TFG TGM2 THNSL2 TIMM13 TIMM23 TIMM44 TIMM50 TIMM8B TIMM9 TKFC TKT TLN1 TLN2 TMED10 TMEM109 TMEM14C TMEM205 TMEM256 TMEM33 TMIGD1 TMOD3 TNNC2 TNS3 TOMM20 TOMM22 TPI1 TPM1 TPM2 TPM3 TPM4 TPP1 TRAP1 TRAPPC11 TRAPPC2L TRAPPC3 TRAPPC5 TRAPPC6B TRIM21 TRIM23 TRMT112 TSLIG3B TUBA1A TUBA1B TUBA4A TUBB TUBB2A TUBB2B TUBB4A TUBB4B TUFM TXN TXNRD1 UAP1L1 UBA1 UBE2N UGDH UGGT1 UGT1A9 UGT3A1 UGT3A2 UPF1 UQCC2 UQCC5 UQCR10 UQCRB UQCRC1 UQCRC2 UQCRFS1 UQCRH UQCRQ USO1 VAMP3 VARS1 VAT1 VCP VDAC1 VDAC2 VDAC3 VIL1 VILL VIM VPS25 VPS26A VPS29 VPS35 VPS53 VWA8 WDR11 WDR7 XPNPEP3 XYLB YBX1 YME1L1 YWHAB YWHAE YWHAG YWHAQ YWHAZ ZYX

Column: srep14827-s6.xls-Supplementary_Table_5-IPI_Symbol
Caption: Supplementary Table S5
Genes (198): ACTB ACTN1 ACTN4 ADRM1 AGO3 AGT AKT1 ALDOA ALDOB ALDOC ANG ANXA7 AP2B1 AP2M1 APP ARF6 ARL8B ATG5 ATP4A ATP6AP1 ATP6AP2 ATP6V0A1 ATP6V0A2 ATP6V0A4 ATP6V0B ATP6V0C ATP6V0D1 ATP6V0D2 ATP6V0E1 ATP6V0E2 ATP6V1A ATP6V1B1 ATP6V1B2 ATP6V1C1 ATP6V1C2 ATP6V1D ATP6V1E1 ATP6V1E2 ATP6V1F ATP6V1G1 ATP6V1G2 ATP6V1G3 ATP6V1H ATXN1 BANF1 BCL2 BCL2L11 CACNA1A CACNA1B CACNA1E CANX CD63 CD9 CDKN1A CEP126 CERS2 CFTR CHMP1A CHMP1B CHMP2B CHMP3 CHMP4B CHMP5 CLIC1 CTSD CUL3 CYFIP2 CYTH2 DEDD DLG4 DMXL2 DNAJC13 DNAJC5 DYNC1H1 EED EGFR EPB41 ETHE1 FAS FBXO6 FLOT1 FLOT2 FN1 FTH1 GBA1 GGH GLP1R GNB1 GOLGA2 HIF1A HLA-B HTT IDH3G IQCB1 IRAK3 IST1 ITGB1 KCNK1 KDM1A KEAP1 LAMP1 LAMP2 LAMTOR1 LIG4 MAPK3 MARK3 MATR3 MCC MDFI MESD MITD1 MYC MYO1B MYO1D MYO3B MYOF NCKAP1 NCSTN NDUFB8 NHERF1 NHERF2 NR1I2 NR2F6 PAN2 PDGFRB PDPK1 PFKL PFKM PFKP PHLDA3 PKP4 PLBD1 PPARG PRKCG PSEN1 PSEN2 PTP4A3 RAB22A RAB35 RALB RBM15B REN RNF182 RPA1 RPA2 RPA3 RPS3 RRAGA RRAGB RRAGC RRAS S100A11 SCARB2 SEH1L SERPINA3 SLC10A2 SLC1A2 SLC35F6 SMAD2 SNAP25 SNCA SNTA1 SNX4 SOS1 SOX9 STAU1 STOM STX12 STX1A STX8 SUMO2 SUV39H1 SYP SYVN1 TACSTD2 TANK TCIRG1 TERF1 TFRC TK1 TM9SF1 TMEM192 TMOD3 TOMM34 TRAF6 UBC USP20 VAMP2 VAMP4 VAMP7 VAMP8 VKORC1 VTI1B WDR7 XRCC6 YWHAG ZBTB16 ZNF267

Column: srep14827-s6.xls-Supplementary_Table_5-MGI_Symbol
Caption: Supplementary Table S5
Genes (194): ACTB ACTN1 ACTN4 ADRM1 AGO3 AGT AKT1 ALDOA ALDOB ALDOC ANG ANXA7 AP2B1 AP2M1 APP ARF6 ARL8B ATG5 ATP4A ATP6AP1 ATP6AP2 ATP6V0A1 ATP6V0A2 ATP6V0A4 ATP6V0B ATP6V0C ATP6V0D1 ATP6V0D2 ATP6V0E1 ATP6V0E2 ATP6V1A ATP6V1B1 ATP6V1B2 ATP6V1C1 ATP6V1C2 ATP6V1D ATP6V1E1 ATP6V1E2 ATP6V1F ATP6V1G1 ATP6V1G2 ATP6V1G3 ATP6V1H ATXN1 BANF1 BCL2 BCL2L11 CACNA1A CACNA1B CACNA1E CANX CD63 CD9 CDKN1A CERS2 CFTR CHMP1A CHMP1B CHMP2B CHMP3 CHMP4B CHMP5 CLIC1 CTSD CUL3 CYFIP2 CYTH2 DEDD DLG4 DMXL2 DNAJC13 DNAJC5 DYNC1H1 EED EGFR EPB41 ETHE1 FAS FBXO6 FLOT1 FLOT2 FN1 FTH1 GBA1 GGH GLP1R GNB1 GOLGA2 HIF1A HTT IDH3G IQCB1 IRAK3 IST1 ITGB1 KCNK1 KDM1A KEAP1 LAMP1 LAMP2 LAMTOR1 LIG4 MAPK3 MARK3 MATR3 MCC MDFI MESD MITD1 MYC MYO1B MYO1D MYO3B MYOF NCKAP1 NCSTN NDUFB8 NHERF1 NHERF2 NR1I2 NR2F6 PAN2 PDGFRB PDPK1 PFKL PFKM PFKP PHLDA3 PKP4 PLBD1 PPARG PRKCG PSEN1 PSEN2 PTP4A3 RAB22A RAB35 RALB RBM15B RNF182 RPA1 RPA2 RPA3 RPS3 RRAGA RRAGB RRAGC RRAS S100A11 SCARB2 SEH1L SLC10A2 SLC1A2 SLC35F6 SMAD2 SMN1 SNAP25 SNCA SNTA1 SNX4 SOS1 SOX9 STAU1 STOM STX12 STX1A STX8 SUMO2 SUV39H1 SYP SYVN1 TACSTD2 TANK TCIRG1 TERF1 TFRC TK1 TM9SF1 TMEM192 TMOD3 TOMM34 TRAF6 UBC USP20 VAMP2 VAMP4 VAMP7 VAMP8 VKORC1 VTI1B WDR7 XRCC6 YWHAG ZBTB16
